Paper: PMC9976992
Gene lists read by software from the paper's tables and supplementary files (Rummagene). Names were converted to human gene symbols, whatever the organism studied; row order is not kept.

Column: cd-22-0692_supp3.xlsx-47Genes_GeneBody_NPS-Inter_phenotype_differential_NPS_score_analysis
Caption: Differential regulation metrics and values for select features Sheet 1: Log2 fold-change, p-value, and q-value between ARPC and NEPC lines for NPS in the 47 phenotype defining gene bodies (two tailed Mann-Whitney U test, Benjamini-Hochberg adjusted). Sheet 2: Differentially expressed list of 514 transcription factor (TF). All statistical comparison and fold change estimation was done against ARPCs. Sheet 3: Log2 fold-change, p-value, and q-value between ARPC and NEPC lines for central mean coverage in 108 TFs overlapping RNA-Seq up/down regulated TFs (two tailed Mann-Whitney U test, Benjamini-Hochberg adjusted). Sheet 4: Paralogous transcription factors (TFs) for each of the 38 TFs with differential RNA expression between ARPC and NEPC and differential TFBS accessibility. Paralogous TFs that are also differentially expressed by RNAseq analysis of PDX tumors are shown in red text. Paralogs were obtained from ensembl biomart human genes GRCh38.p13 (http://uswest.ensembl.org/biomart/martview/64d8bd7fe9851a2501aece9b74b03631) Sheet 5: Mean values in ARPC, NEPC, and HD lines for central and window means for ARPC and NEPC specific open chromatin regions  Click here for additional data file
Genes (47): ACTL6B, AR, ASCL1, CHGB, CHRNB2, CXCL17, ELAVL4, EZH2, FKBP5, FOXA1, GATA2, GRP, HEPACAM2, INSM1, ISL1, KLK3, KRT15, LHX2, LHX3, LMO3, MYCL, NCAM1, NEUROD1, NEUROD2, NEUROD4, NEUROD6, NEUROG2, NKX2-1, NKX3-1, NRCAM, POU3F2, PROX1, SCG3, SEZ6, SLC45A3, SNAP25, SOX2, SRRM3, SRRM4, STEAP1, STEAP4, TARP, TMPRSS2, TRPV6, UNC13A, XKR7, ZNF536

Column: cd-22-0692_supp3.xlsx-Differentially_expressed_TF-Unnamed_2
Genes (512): AEBP1, AHR, AR, ARID3A, ARID3C, ARID5B, ARX, ASCL1, ASCL4, ASCL5, BACH2, BATF, BATF2, BATF3, BCL11A, BCL11B, BCL6B, BHLHA15, BHLHE22, BMAL2, BNC2, CBX2, CCDC17, CEBPA, CEBPB, CEBPD, CENPX, CPEB1, CREB3L1, CREB3L2, CREB3L4, CREB5, CREBL2, CREM, CSRNP3, CTCFL, CUX2, CXXC4, DACH2, DLX1, DLX2, DLX3, DLX4, DLX5, DLX6, DMRTA1, DMRTA2, DMRTB1, DMRTC2, DPF1, DPF3, E2F2, E2F7, E2F8, EBF1, EBF2, EBF3, EBF4, EGR1, EGR3, EGR4, EHF, ELF3, ELF4, ELF5, ELK3, EMX1, EOMES, EPAS1, ESR1, ESR2, ESRRB, ESRRG, ETS1, ETS2, ETV1, ETV4, ETV5, ETV6, ETV7, EVX1, EVX2, FEV, FLI1, FOXA1, FOXA2, FOXA3, FOXB1, FOXC1, FOXD1, FOXD2, FOXD3, FOXD4L3, FOXE1, FOXF2, FOXG1, FOXI1, FOXJ1, FOXL2, FOXN1, FOXN4, FOXO1, FOXO6, FOXP2, FOXP3, FOXQ1, GATA2, GATA3, GATA5, GBX2, GFI1, GLI2, GLI3, GLIS2, GLIS3, GRHL2, GRHL3, GSC, HDX, HES4, HES6, HES7, HEY1, HEY2, HEYL, HHEX, HIC2, HIF3A, HIVEP3, HLF, HLX, HMG20B, HMX2, HMX3, HNF1A, HNF4G, HOXA1, HOXA13, HOXA2, HOXA4, HOXA6, HOXA7, HOXB13, HOXB2, HOXB3, HOXB4, HOXB5, HOXB6, HOXB7, HOXB8, HOXB9, HOXC10, HOXC11, HOXC12, HOXC13, HOXC4, HOXC5, HOXC8, HOXC9, HOXD1, HOXD10, HOXD11, HOXD12, HOXD13, HOXD3, HOXD4, HOXD8, HOXD9, IKZF1, IKZF3, INSM1, INSM2, IRF1, IRF4, IRF5, IRF8, IRX1, IRX2, IRX3, IRX4, IRX6, ISL1, ISL2, ISX, JDP2, JUND, KCNIP3, KLF1, KLF11, KLF12, KLF13, KLF15, KLF2, KLF4, KLF5, KLF7, KLF9, L3MBTL4, LBX1, LBX2, LHX1, LHX2, LHX3, LHX4, LHX5, LHX9, LIN28A, LIN28B, LMX1A, LMX1B, MAFA, MAFB, MAX, MBNL2, MECOM, MEIS1, MEIS2, MESP1, MESP2, MKX, MLXIPL, MNX1, MSANTD4, MSX1, MSX2, MYBL1, MYC, MYCL, MYCN, MYRFL, MYT1, MYT1L, NEUROD1, NEUROD2, NEUROD4, NEUROG2, NEUROG3, NFATC1, NFATC2, NFATC4, NFIX, NFKB2, NHLH2, NKX2-1, NKX2-2, NKX2-3, NKX2-8, NKX3-1, NME2, NPAS2, NPAS3, NPAS4, NR0B1, NR1D1, NR1H4, NR2F1, NR2F2, NR2F6, NR3C1, NR5A1, NR6A1, OLIG1, ONECUT1, ONECUT2, OSR2, OTP, OVOL1, OVOL3, PAX2, PAX3, PAX4, PAX5, PAX6, PBX4, PGR, PHF19, PITX1, PKNOX2, PLAG1, PLAGL1, PLSCR1, POU2AF1, POU2F2, POU3F1, POU3F2, POU4F1, POU4F2, POU5F2, POU6F2, PPARG, PRDM12, PRDM13, PRDM5, PRDM6, PRDM8, PRDM9, PROX1, PRRX2, PTF1A, PURG, RAG1, RARA, RARG, RAX, REST, RFX2, RFX4, RFX6, RFX8, RHOXF1, RHOXF2, RORA, RORB, RORC, RUNX1, RUNX3, RXRA, RXRG, SALL1, SALL2, SALL4, SATB1, SATB2, SCAND3, SCML4, SCRT1, SCRT2, SETBP1, SHOX2, SIM1, SIM2, SIX1, SIX2, SIX3, SIX5, SKOR1, SKOR2, SMAD3, SMAD9, SOHLH1, SOX1, SOX11, SOX18, SOX2, SOX21, SOX30, SOX5, SOX6, SOX8, SP100, SP110, SP140, SP140L, SP4, SP5, SP8, SPDEF, SPIB, ST18, STAT1, STAT4, STAT5A, STAT6, TAL1, TAL2, TBR1, TBX1, TBX10, TBX19, TBX2, TBX20, TBX3, TBX4, TBX5, TBXT, TCF15, TCF24, TCF4, TCF7L1, TEAD1, TEAD2, TEAD3, TET1, TFAP2B, TFAP2C, TFAP2D, TFCP2L1, TGIF2, TGIF2LX, THRB, THYN1, TIGD2, TLX3, TP53, TP63, TP73, TRPS1, TSHZ2, VAX1, XBP1, YBX2, YBX3, ZBED2, ZBTB10, ZBTB16, ZBTB18, ZBTB20, ZBTB42, ZBTB7B, ZBTB7C, ZBTB8B, ZEB1, ZEB2, ZFHX2, ZFP2, ZFP28, ZFP37, ZFP69, ZFP92, ZFPM1, ZFPM2, ZFY, ZHX2, ZIC2, ZIC3, ZIC5, ZIM2, ZKSCAN7, ZMAT4, ZNF114, ZNF154, ZNF175, ZNF20, ZNF208, ZNF214, ZNF215, ZNF217, ZNF229, ZNF280B, ZNF285, ZNF287, ZNF292, ZNF296, ZNF30, ZNF311, ZNF347, ZNF350, ZNF354C, ZNF358, ZNF382, ZNF418, ZNF423, ZNF425, ZNF433, ZNF438, ZNF441, ZNF442, ZNF467, ZNF483, ZNF486, ZNF488, ZNF491, ZNF497, ZNF511, ZNF512, ZNF516, ZNF521, ZNF536, ZNF541, ZNF547, ZNF555, ZNF556, ZNF560, ZNF563, ZNF572, ZNF582, ZNF596, ZNF608, ZNF613, ZNF614, ZNF615, ZNF620, ZNF648, ZNF655, ZNF660, ZNF662, ZNF679, ZNF697, ZNF70, ZNF705G, ZNF709, ZNF711, ZNF713, ZNF714, ZNF717, ZNF732, ZNF736, ZNF737, ZNF750, ZNF763, ZNF771, ZNF772, ZNF775, ZNF799, ZNF804A, ZNF823, ZNF843, ZNF85, ZNF853, ZNF878, ZNF891, ZSCAN20

Column: cd-22-0692_supp3.xlsx-Paralogous_TFs_108-Significantly_Differential_NDR_Signature_Transcription_Factors_n_38
Genes (38): AR, ASCL1, BCL11B, E2F8, EBF1, ESR1, FLI1, FOXA1, FOXA2, GATA2, GATA3, GRHL2, HIF3A, HNF1A, HNF4G, HOXB13, IRF4, NEUROG2, NKX3-1, NR2F2, NR3C1, ONECUT2, PAX5, PGR, POU3F2, RARG, REST, RUNX1, SIX2, SOX2, SOX5, TCF4, TEAD1, TEAD3, TP73, TRPS1, ZBTB42, ZNF217

Column: cd-22-0692_supp3.xlsx-Paralogous_TFs_108-Paralogous_Transcription_Factors_n_46
Genes (29): AR, BCL11B, E2F7, EBF3, EHF, ESR1, FOXA1, FOXA2, GATA2, GATA3, HNF4G, HOXC9, IRF1, NEUROD1, NKX2-1, NR2F1, PAX3, PGR, PLAG1, POU2F2, PRDM6, RUNX3, SIX5, SOX2, SOX5, TEAD1, TEAD3, TP63, ZNF217

Column: cd-22-0692_supp3.xlsx-Paralogous_TFs_108-Unnamed_2
Genes (10): BCL11A, ETS1, FOXO1, GATA3, HOXC5, NR2F1, NR2F6, NR3C1, SCRT2, TRPS1

Column: cd-22-0692_supp3.xlsx-Paralogous_TFs_108-Unnamed_3
Genes (6): AR, ETV1, NR2F6, PGR, RXRA, ZBTB16
